Gene lists read by software from the paper's tables and supplementary files (Rummagene). Names were converted to human gene symbols, whatever the organism studied; row order is not kept.

Genes (7): AKAP1, MFF, MTOR, NME1, NOS1, PLEC, VDAC1
Column: 40279_2024_2007_MOESM1_ESM.xlsx-Mito_Nuclear_Exercise_Regulated-Mitochondrial_Exercise_Regulated_Phosphoproteins_-_Rat

Genes (87): ACSL1, AGPS, AIFM1, AKAP1, AKT2, ALDOA, ARAF, ARGLU1, ATG9A, ATP2A1, BCKDHA, BCKDK, BNIP3, BRAF, CAMK2A, CHCHD3, CIAPIN1, CKB, CKMT2, COX4I1, COX5B, CPNE3, CRYAB, CYCS, DCAF8, DDX1, DNM1L, ELK3, GBF1, GOT2, GSK3A, GSK3B, HSP90AA1, HSPA5, IDH1, IDH2, ILF3, IMMT, ISCU, KCNJ8, KGD4, KIF1B, KLC2, LACTB, MAPK1, MAPK12, MAPK14, MDH2, MFF, MTFR1L, MYH6, MYH9, NDUFA13, NDUFA7, NDUFB5, NDUFS5, NOL3, NOS1, NR3C1, PANK2, PCF11, PDHA1, PEBP1, PHB2, PRICKLE3, PRKACA, PRKCA, PRKCE, PTPN11, RAF1, RALBP1, RMDN2, RMDN3, SAMM50, SLC25A11, SLC25A4, SLIRP, SOD1, SQSTM1, TMEM11, TOMM34, TRAK1, UBA1, UQCRFS1, VDAC1, VDAC2, VDAC3
Column: 40279_2024_2007_MOESM1_ESM.xlsx-Mito_Nuclear_Exercise_Regulated-All_Mitochondrial_Phosphoproteins_-_Rat

Genes (99): ABI1, ADRB2, AGFG1, AGL, AKAP13, AKAP6, AKT1S1, AKT2, ALPK3, CCNY, CCS, CDK16, CDKN1B, CHD4, CNOT12, CRTC1, CRYAB, CSNK1D, CTNNB1, CTNND1, DES, DYRK1A, FAM53C, FLNA, HIPK3, HNRNPA3, HSP90AA1, HSPB1, HSPB6, HSPB8, IRF2BP1, IRS1, JPH2, KPNA3, LUZP1, MAPK1, MAPK12, MAPK14, MAPKAP1, MAPKAPK2, MAPT, MAST1, MEF2A, MLXIPL, MSL3, MTDH, MTOR, MYLK2, MYPN, NDRG2, NFIX, NME1, NME2, NOS1, NR3C1, OPTN, PANK2, PANK4, PARVA, PDE4A, PDE4D, PDLIM4, PGAM2, PHC3, PKN2, PPP2R5A, PPP2R5D, PRKAA1, PRKAA2, PRKAB2, PRRC2A, PTPN12, RB1CC1, RBM12, RERE, RPS6KB2, SERBP1, SNRK, SORBS1, SPEG, STAU2, SYNPO, SYNPO2, SYNPO2L, TFEB, TJP1, TLE4, TMSB4X, TNIK, TRAPPC12, TRIM28, TSC2, TSC22D4, UBAP2L, UBE2O, USP24, YBX3, ZC3HC1, ZYX
Column: 40279_2024_2007_MOESM1_ESM.xlsx-Mito_Nuclear_Exercise_Regulated-Nuclear_Exercise_Regulated_Phosphoproteins_-_Rat

Genes (358): ABI1, ACIN1, ACTL6A, ADD1, ADRB2, AFF4, AGFG1, AGL, AHCTF1, AIFM1, AKAP13, AKAP6, AKT1S1, AKT2, AKTIP, ALPK3, ALS2, ANK1, ANP32A, APC, API5, ARHGDIA, ATP1A3, ATXN1, BAG6, BAZ1B, BCL6, BCL9L, BCLAF1, BIN1, BNIP3, BRAF, BRD3, BRD4, CAMK2A, CBX3, CCNK, CCNL1, CCNY, CCS, CD2BP2, CD44, CDK12, CDK16, CDK7, CDK9, CDKN1B, CHAMP1, CHD4, CIC, CKB, CNOT12, CPNE3, CPSF7, CRTC1, CRYAB, CSNK1A1, CSNK1D, CSNK1E, CTNNB1, CTNND1, CYBA, CYCS, DCAF6, DCAF8, DDX1, DDX17, DDX23, DES, DNAJC2, DNMT3A, DYRK1A, EEF1A1, EEF1D, EIF3A, EIF4EBP1, ELK3, FABP3, FAF1, FAM53B, FAM53C, FBP2, FIP1L1, FKBP3, FLCN, FLNA, FOXK1, FOXO1, FOXO4, FXR1, GAPDH, GPATCH8, GPS1, GSK3A, GSK3B, GSN, GTF2F1, H4C2, HABP4, HBP1, HDAC4, HDGF, HDLBP, HIPK3, HMGN3, HNRNPA1, HNRNPA3, HNRNPC, HNRNPD, HNRNPU, HNRNPUL2, HP1BP3, HSP90AA1, HSP90AB1, HSPA5, HSPA8, HSPB1, HSPB2, HSPB6, HSPB8, HSPH1, ILF3, IRF2BP1, IRF2BPL, IRS1, ITPR3, JPH2, KHSRP, KLHL22, KLHL31, KPNA3, LEO1, LGALS1, LMNA, LMNB1, LPIN1, LUZP1, MAF1, MAPK1, MAPK12, MAPK14, MAPKAP1, MAPKAPK2, MAPT, MARK2, MAST1, MATR3, MCM2, MECP2, MED12, MEF2A, MEF2D, METTL14, METTL22, MICAL3, MKNK1, MKNK2, MLF2, MLLT1, MLXIPL, MOB1A, MSL3, MTA1, MTA2, MTDH, MTOR, MYH9, MYLK2, MYO1C, MYPN, NACA, NAP1L4, NCOR2, NDRG1, NDRG2, NDUFA13, NELFA, NFIA, NFIC, NFIX, NME1, NME2, NONO, NOS1, NPAS2, NPM1, NR3C1, NSFL1C, NUCB1, NUCKS1, NUCLEOLIN, NUMA1, OPTN, OTUD7B, PAK1, PAK2, PALLD, PANK2, PANK4, PARVA, PBX2, PCYT1A, PDCD4, PDE4A, PDE4D, PDLIM4, PDS5B, PFKM, PGAM1, PGAM2, PHB2, PHC3, PITX3, PKM, PKN1, PKN2, PKP4, PLCB3, POGZ, PPIG, PPP1CB, PPP2R5A, PPP2R5C, PPP2R5D, PPP2R5E, PRKAA1, PRKAA2, PRKAB2, PRKACA, PRKACB, PRKCA, PRKCE, PRKCQ, PRP4K, PRPF38A, PRRC2A, PSIP1, PSMA1, PSMA3, PSMA4, PSMB6, PSMD1, PSMD2, PTK2, PTPN11, PTPN12, RALBP1, RALY, RB1, RB1CC1, RBBP6, RBM10, RBM12, RBM17, RBM20, RBM39, RBM6, RBM8A, RBMX, RCC1, RERE, RMDN3, RNPS1, RPRD1B, RPS3, RPS3A, RPS6, RPS6KA4, RPS6KB2, RRAGD, RREB1, SCAF1, SCAMP3, SERBP1, SF3B1, SGTA, SKP1, SMARCA2, SMARCA4, SMARCC1, SMG7, SMYD1, SMYD2, SNIP1, SNRK, SNRNP70, SNW1, SOD1, SORBS1, SPEG, SRF, SRFBP1, SRPK1, SRPK3, SRSF1, SRSF2, SRSF6, SSH3, STAT5A, STAU2, STRADB, STRIP1, STUB1, SVIL, SYAP1, SYNPO, SYNPO2, SYNPO2L, TAF12, TCEA1, TCEA3, TFEB, TFPT, THOC1, THOC2, THRAP3, TJP1, TJP2, TLE3, TLE4, TMPO, TMSB4X, TNIK, TNNI2, TOP2B, TOR1AIP1, TPI1, TPR, TRAPPC12, TRIM28, TSC2, TSC22D4, U2AF2, UBA1, UBAP2L, UBE2O, USP2, USP24, VCPIP1, WDR33, WDR77, WDTC1, WRNIP1, WWTR1, YAP1, YBX1, YBX3, YTHDC1, YWHAE, ZBTB16, ZC3H14, ZC3H18, ZC3HC1, ZFP36L1, ZMYND8, ZNF219, ZRANB2, ZYX
Column: 40279_2024_2007_MOESM1_ESM.xlsx-Mito_Nuclear_Exercise_Regulated-All_Nuclear_Phosphoproteins_-_Rat

Genes (77): ACACB, ACADVL, AIFM1, AKAP1, ANK2, AP3B1, ARAF, ATG9A, ATP2A1, BCKDHA, BCL2L13, BOLA1, CAPN1, CHCHD3, CKB, CKMT2, COX4I1, CRYAB, CS, CYB5R3, CYC1, DMD, EIF5B, FAM124B, FUNDC2, GBF1, GOT2, GSK3A, GSK3B, GSTP1, HADHA, HK1, HSP90AA1, HSP90AB1, HSPA1B, HSPA4, IMMT, LIG3, LPIN1, MAP2K2, MAPK3, MAPT, ME1, MTFR1L, MTHFD1, MYOM2, NOS1, NSUN2, PACS2, PALLD, PCF11, PDHA1, PDHX, PFDN4, PGRMC1, PHB2, PI4K2A, PKM, PLEC, PLN, PRKACA, RAB11FIP5, RANBP2, SLC25A31, SLC25A4, SLC25A46, SLIRP, SOD1, SQSTM1, SRC, SUCLA2, TPPP, UBA1, ULK1, UQCRFS1, VPS13C, WDR26
Column: 40279_2024_2007_MOESM1_ESM.xlsx-Mito_Nuclear_Exercise_Regulated-Mitochondrial_Moderate_Intensity_Endurance_Exercise_Regulated_Phosphoproteins_-_Human

Genes (88): ABL1, ACACA, ACACB, ACAD9, ACADVL, ACSL1, AKAP1, AKT1, ANK2, ATG9A, ATP2A1, BCKDHA, BNIP3L, CAMK2A, CASQ1, CERT1, CRYAB, DCAF8, DMD, FAM110B, FKBP8, FOXO1, FOXO3, FUNDC2, FYN, GHR, GRSF1, HSP90AA1, HSP90AB1, HUWE1, ILF3, IMMT, KANK2, KGD4, KLC2, LPIN1, MAPK12, MAPK14, MAPT, MARK2, MAVS, MFF, MPST, MTFR1L, MTOR, MUL1, MYOM2, NDUFA7, NDUFB11, NOS1, NR3C1, NRDC, NSUN2, NUDT9, OXR1, PALLD, PDHA1, PDHA2, PGRMC1, PHB1, PI4KB, PKM, PLEC, PLIN5, PLN, PPP3CC, PRICKLE3, RAB11FIP5, RANBP2, RMDN3, RPS6KB1, SAMM50, SIRT2, SLC25A4, SLC25A46, SLC8A3, SLIRP, SQSTM1, STOM, SYNE2, TH, TIMMDC1, TOMM20, TPPP, ULK1, URI1, VDAC1, VPS13C
Column: 40279_2024_2007_MOESM1_ESM.xlsx-Mito_Nuclear_Exercise_Regulated-Mitochondrial_High_Intensity_Endurance_Exercise_Regulated_Phosphoproteins_-_Human

Genes (87): ACACB, AKAP1, ANK2, ANXA6, AP3B1, ARAF, ATG9A, ATP2A1, BCL2L13, CASQ1, CHCHD3, CISD1, CKB, CRYAB, CYC1, DDX21, DNAJC5, DNM1L, EIF5B, FAM124B, FUNDC2, GBF1, GLOD4, GRSF1, GSK3B, GSR, GSTP1, HS1BP3, HSP90AA1, HSP90AB1, HSPA1B, HSPA4, HSPA5, IMMT, KIF1B, KLC2, MAP2K2, MAPK1, MAPK12, MAPK3, MAPT, MARK2, MDH2, MTFR1L, MTHFD1, MTUS1, MTX2, MYOM2, NDUFV1, NDUFV3, NOS1, PACS2, PALLD, PANK2, PDHA1, PDHX, PDZD8, PFDN4, PHB2, PI4K2A, PKM, PLIN5, PLN, PPA2, PPP3CC, PRKACA, PRKCE, PSMB4, RALBP1, RANBP2, RMDN3, S100A1, SLC25A31, SLC25A4, SLC25A46, SLIRP, SOD1, SQSTM1, SYNE2, TOMM20, TPPP, UQCRC1, UQCRFS1, VDAC1, VDAC2, WDR26, YRDC
Column: 40279_2024_2007_MOESM1_ESM.xlsx-Mito_Nuclear_Exercise_Regulated-Mitochondrial_Sprint_Interval_Exercise_Regulated_Phosphoproteins_-_Human

Genes (347): AAAS, ABI1, ABL1, ACACB, ACAD9, ACIN1, AGAP1, AHNAK, AKAP13, AKAP17A, AKT1, AKT2, ALDOA, ALKBH5, ALPK3, ANK1, ANKRD17, ANKRD2, ANXA2, ANXA7, APC, API5, APPL1, ARHGDIA, ARID5B, ARRB1, ARVCF, ATRX, ATXN1, BABAM1, BAG3, BAG4, BCAS3, BCLAF1, BIN1, BIRC6, BLTP1, BNIP3L, BRD4, BUD13, CAMK2A, CASC3, CC2D1B, CCDC124, CCDC86, CCNK, CCS, CD2BP2, CDK16, CDK7, CDK9, CFL1, CHMP5, CIC, CLIP1, CLIP4, CMYA5, CNBP, CNOT12, CPEB3, CRK, CRTC1, CRTC3, CRYAB, CSDC2, CSNK1D, CSRP3, CTNNB1, CTNND1, DAPK2, DCAF6, DCAF8, DCTN4, DDX17, DDX20, DDX3X, DENND4A, DES, DGKD, DGKZ, DIP2B, DMD, DNAJB2, DNPH1, DST, DUSP26, EEF2, EIF4EBP1, EIF4ENIF1, EIF4G1, ENO1, EPB41, EPS15L1, ERCC5, ERG, EYA4, FABP3, FAM53C, FGF13, FHL1, FHL3, FHOD1, FILIP1L, FKBP3, FKBP5, FLNA, FLNB, FOXO1, FOXO3, FRA10AC1, FTH1, FUNDC2, FXR1, FYN, GAPDH, GHR, GNL1, GPATCH8, HDAC11, HDAC9, HDGF, HDLBP, HEXIM2, HIPK3, HIVEP2, HNRNPA1, HNRNPA1L2, HNRNPA3, HNRNPC, HNRNPD, HNRNPK, HNRNPUL2, HSP90AA1, HSP90AB1, HSPA1L, HSPB1, HSPB6, HSPB7, HSPB8, HSPH1, HTATSF1, HTT, HUWE1, HYPK, IGFN1, ILF3, IRF2BP1, IRS1, JMY, JPH2, KDM1B, KPNA3, LARP1B, LIMD1, LMCD1, LMO7, LPIN1, LUZP1, MAF1, MAGED2, MAP1S, MAP2K4, MAP3K7, MAPK12, MAPK14, MAPKAPK2, MAPT, MBP, MDFIC, MECP2, MEF2D, MEPCE, MICAL3, MKNK2, MLIP, MLXIPL, MORC2, MSL3, MTDH, MTOR, MYCBP2, MYH9, MYLK2, MYO18B, MYOZ1, MYPN, N4BP1, NACA, NAP1L4, NCK1, NCOA2, NCOR1, NCOR2, NDRG2, NEDD8, NFATC1, NFIB, NFIC, NFIX, NHERF2, NIPBL, NKTR, NOC2L, NOS1, NOSTRIN, NR3C1, NSFL1C, NSUN2, NUCKS1, NUCLEOLIN, OGFR, OPTN, OXR1, PALLD, PANK4, PARN, PARVA, PBXIP1, PCBP1, PCYT1A, PDCD4, PDE4A, PDE4B, PDE4D, PDHA1, PDHA2, PFKM, PFN1, PGAM2, PHC3, PIP5K1A, PKM, PKP4, PLCB3, PML, POGZ, POLM, PPIG, PPM1A, PPP1R16B, PPP2R5A, PPP2R5D, PRKAA2, PRKAB2, PRKAG2, PRKAG3, PRP4K, PSMA3, PSMD11, PTBP1, PTPN11, PTPN14, PURB, RALY, RANBP9, RBM14, RBM15, RBM20, RGCC, RGS3, RMDN3, ROCK2, RPL13, RPS6, RPS6KB1, RPS6KB2, RRAGC, RRAGD, SCAF1, SENP7, SERBP1, SETD2, SGTA, SH3RF2, SIK2, SIRT2, SLIRP, SLTM, SLU7, SMTNL1, SNRNP70, SORBS1, SOX6, SPEG, SPEN, SPTBN1, SRRM1, SRRM2, SRRT, SRSF11, SRSF2, SSB, STRN3, STUB1, STYX, SVIL, SYMPK, SYNE1, SYNE2, SYNPO, SYNPO2, SYNPO2L, TAF7, TBC1D1, TCEA3, TEAD1, TESK1, TESK2, TFEB, TH, THOC1, THOC5, THRAP3, TJP2, TLE3, TMPO, TNIK, TPPP, TRA2B, TRAPPC12, TRIM7, TSC2, TSC22D4, UBAP2L, UBE2J1, UBE2O, UGP2, URI1, USP24, USP8, VDAC1, WWP2, XRCC1, XRN2, YAP1, YBX1, YTHDC2, ZC3H12B, ZC3H12C, ZC3H14, ZC3HAV1, ZFP36, ZNF316, ZNF326, ZNF462, ZNF830, ZYX
Column: 40279_2024_2007_MOESM1_ESM.xlsx-Mito_Nuclear_Exercise_Regulated-Nuclear_Moderate_Intensity_Endurance_Exercise_Regulated_Phosphoproteins_-_Human

Genes (430): AARSD1, ABI1, ACACB, ACSL1, ACTG1, ACTN1, ADRB2, ADRM1, AGL, AHCTF1, AHNAK, AHNAK2, AIFM1, AKAP13, AKAP8, AKT1S1, AKT2, ALDOA, ALPK3, AMFR, ANKRD2, APC, API5, APPL1, AQP1, ARAF, ARGLU1, ARHGAP35, ARHGDIA, ARID1A, ARL6IP4, ASPSCR1, BAG3, BAG6, BAP1, BCL2L13, BCLAF1, BIN1, BRD4, BRWD1, C1QBP, CAMK2D, CAPN3, CASZ1, CBX1, CBX3, CC2D1A, CC2D1B, CCNL2, CDK16, CDKN1B, CEBPZ, CENPV, CHCHD3, CISD1, CKB, CLIP1, CMTR1, CMYA5, CNOT12, CNOT4, COIL, CPEB3, CPSF4, CPSF7, CRTC1, CRTC3, CRYAB, CS, CTNNB1, CTNND1, CUL4A, CWC22, CWC25, CYC1, DCAF6, DCAF8, DCP1A, DCPS, DEK, DES, DKC1, DLG1, DMAP1, DMD, DNAJB2, DNAJB6, DPF2, DPM1, DTNBP1, DUSP3, DYRK1A, EDC4, EEF2, EHD2, EIF2S1, EIF4EBP1, EIF4ENIF1, EPB41, EPS15L1, ERBB2, ERG, FABP3, FAN1, FHOD1, FKBP3, FKBP5, FLCN, FLII, FLNB, FTH1, FUBP1, FXR1, FXR2, GLRX, GNL1, GPBP1L1, GPS1, GSTP1, GTF2F1, HABP4, HDAC1, HDAC7, HDGF, HDLBP, HELZ, HINT1, HIRIP3, HMGN1, HNRNPC, HNRNPH1, HNRNPK, HNRNPL, HNRNPLL, HSPA1B, HSPA2, HSPA4, HSPA5, HSPA8, HSPB1, HSPB2, HSPB3, HSPB6, HSPB7, HSPB8, HTATSF1, IGFN1, IMPDH2, IRF2BP1, IRF2BP2, IRF2BPL, IRS1, IWS1, JPH2, KAT7, KDM1A, KDM5A, KLF13, KPNA3, KPNA4, LBX1, LDHA, LEO1, LIG3, LIMD1, LIMK1, LMNA, LMO7, LPIN1, LPP, LUZP1, MAF1, MAP1S, MAP2K2, MAP3K20, MAPK1, MAPK3, MAPT, MATR3, MCC, MECP2, MEF2A, MEF2D, MEMO1, MEPCE, METTL3, MICAL3, MLF1, MLF2, MLIP, MPHOSPH8, MSH6, MTDH, MTFR1L, MTOR, MTUS1, MUSTN1, MYH10, MYH9, MYLK2, MYOZ1, MYPN, N4BP1, NACA, NAP1L4, NCOR1, NDRG2, NEK7, NELFE, NFATC1, NFATC2IP, NFIA, NFIX, NFX1, NME1, NME8, NMNAT1, NONO, NOS1, NOS3, NPEPPS, NPM1, NR2C2, NRIP2, NSFL1C, NSUN2, NT5C, NUCKS1, NUP98, OPTN, OTUD7B, PAK2, PALLD, PANK2, PANK4, PARVA, PCBP1, PCBP2, PCNP, PDE2A, PDE4A, PDE4B, PDE4C, PDE4D, PDE4DIP, PDHA1, PDHX, PDIA3, PDS5A, PDS5B, PERM1, PFDN4, PFKM, PGAM2, PHB2, PHF2, PHF6, PIAS1, PKP4, PML, POGZ, POLM, POLR2A, PPIG, PPIL4, PPP1R7, PPP2CA, PPP2R5A, PPP2R5C, PPP2R5D, PPP2R5E, PRKAB2, PRKACA, PRKACB, PRKAG2, PRKRA, PRMT1, PRPF3, PRPF31, PSMA3, PSMB6, PSMD10, PTGES2, PTGES3, PTH1R, PTPN11, PTPN12, PTPN14, PURA, PURB, PWP1, RABL6, RALBP1, RANBP10, RBBP6, RBM5, RBM6, RBM8A, RBMX, RNF113A, RNF20, RNF25, RNPS1, RPLP0, RPS25, RPS3A, RPS6KA4, RRAGC, RSF1, SACS, SAFB, SERBP1, SERF2, SESN1, SF1, SF3A1, SGTA, SIK2, SIPA1, SIX1, SKIC2, SKP1, SLC7A6OS, SLTM, SLU7, SMPX, SMTNL1, SORBS1, SORBS2, SORBS3, SOX6, SP100, SPEG, SPEN, SPTBN1, SRPK1, SRPK3, SRRM1, SRRM2, SRSF11, STAG1, STAT5B, STIP1, STK24, STK3, STOX1, STRADB, STRIP1, STRN3, SUDS3, SUPV3L1, SVIL, SYNPO, SYNPO2, TALDO1, TCEAL3, TCF12, TERF2IP, TEX264, TFEB, TFPT, THRAP3, TJP1, TJP2, TJP3, TNIK, TNNI2, TOB1, TOP2B, TP53BP1, TP53BP2, TPI1, TPPP, TPR, TRAPPC12, TRIM28, TRIM7, TRIOBP, TRIP12, TSC1, TSC2, TSC22D3, TTLL12, TUBB, TXN, UBAP2L, UBC, UBE2O, UBE4B, UBR5, UBTFL1, UBXN1, UBXN6, UGP2, USP10, USP11, USP14, USP15, USP16, USP24, USP40, USP47, USP8, VCPIP1, VDAC1, VDAC2, VDAC3, VPS4A, WAC, WDR26, WDR62, WEE1, WRNIP1, WTAP, WWP1, XRCC1, YAP1, YBX1, YBX3, YTHDC1, YY1, ZBTB7A, ZC3H13, ZC3HC1, ZCCHC8, ZFP36L1, ZFP36L2, ZFPM2, ZNF354B, ZYX
Column: 40279_2024_2007_MOESM1_ESM.xlsx-Mito_Nuclear_Exercise_Regulated-Nuclear_High_Intensity_Endurance_Exercise_Regulated_Phosphoproteins_-_Human

Genes (231): AARSD1, ACACB, ACTG1, ACTN1, ADRB2, AGAP2, AGL, AHCTF1, AHNAK, AKAP13, ALDOA, ALPK3, ANK1, ARHGDIA, ARL6IP4, BAG3, BAG6, BCL2L13, BCLAF1, BIN1, BRD4, BRF1, CAPN3, CASZ1, CCDC86, CCNY, CDK16, CDKN1B, CHAMP1, CHCHD3, CHD1L, CIC, CIRBP, CKB, CLIP1, CLNS1A, CMYA5, CRTC1, CRTC3, CRYAB, CSNK1E, CSRP3, CTNNB1, CTNND1, DCAF6, DCP1A, DGKZ, DMD, DYRK1A, EHD2, EML3, ENO1, EPB41, ERG, FABP3, FAM53C, FHOD1, FLNA, FXR1, FXR2, G3BP1, GATAD2A, GCFC2, GEMIN5, GNL1, GPATCH8, GSTP1, GTF2F1, HDGF, HIVEP2, HMGN3, HNRNPA2B1, HNRNPC, HNRNPK, HNRNPU, HSPA1B, HTATSF1, HTT, IGFN1, INPPL1, IRF2BP2, IRS1, JPH2, KHDRBS1, KPNA3, LDHA, LIMD1, LMCD1, LMNA, LMO7, MAF1, MAP2K2, MAP2K4, MAP3K20, MAPKAPK2, MAPT, MATR3, MCRS1, MDH2, MECP2, MEPCE, MICAL3, MLF1, MLF2, MLIP, MTDH, MTUS1, MYLK2, MYOZ1, MYPN, N4BP1, NCOR1, NCOR2, NDRG2, NELFE, NFATC1, NFIB, NFIX, NFX1, NME1, NOAZFP, NPAS2, NPEPPS, NPM1, NUCB1, NUCKS1, OPTN, OTUD4, OTUD7B, PADI2, PANK2, PANK4, PCBP1, PCBP2, PCNP, PCYT1A, PDS5B, PEBP1, PGAM2, PHB2, PHF2, PIAS1, PIP5K1A, PKN2, PKP2, PLCB3, POGZ, PPIG, PPP1R7, PRDX1, PREP, PRKACA, PRKACB, PRKCE, PRKRA, PSMA3, PSMB4, PSMB5, PSMD1, PSMD11, PTGES3, RABL6, RALBP1, RBM8A, RCC1, RMDN3, RNPS1, RPLP0, RPS3, RPS6KA4, S100A1, SERBP1, SERF2, SF1, SF3A1, SF3B1, SIK2, SIPA1, SLTM, SLU7, SMARCA2, SMTNL1, SNW1, SORBS1, SPTBN1, SRRM1, SRRM2, SRSF11, STIP1, SVIL, SYMPK, SYNPO, SYNPO2, TCF12, TECR, TESK2, TEX264, TFEB, TJP1, TJP2, TMPO, TOP2B, TOR1AIP1, TP53BP1, TPI1, TPR, TRAPPC12, TRIM28, TRIM7, TSC2, TSC22D3, TXN, UBAP2L, UBC, UBE4B, UBR5, USP8, USP9X, VCPIP1, VDAC1, VDAC2, WASL, WDR26, WDR37, WDR62, WRNIP1, XRCC1, YTHDC1, ZBTB7A, ZC3H12C, ZFP36L1
Column: 40279_2024_2007_MOESM1_ESM.xlsx-Mito_Nuclear_Exercise_Regulated-Nuclear_Sprint_Interval_Exercise_Regulated_Phosphoproteins_-_Human

Genes (162): ABL1, ACACA, ACACB, ACAD9, ACADVL, ACSL1, AIFM1, AKAP1, AKT1, ANK2, ANXA6, AP3B1, ARAF, ATG9A, ATP2A1, BCKDHA, BCL2L13, BNIP3L, BOLA1, CAMK2A, CAPN1, CASQ1, CERT1, CHCHD3, CISD1, CKB, CKMT2, COX4I1, CRYAB, CS, CYB5R3, CYC1, DCAF8, DDX21, DMD, DNAJC5, DNM1L, EIF5B, FAM110B, FAM124B, FKBP8, FOXO1, FOXO3, FUNDC2, FYN, GBF1, GHR, GLOD4, GOT2, GPATCH8, GRSF1, GSK3A, GSK3B, GSR, GSTP1, HADHA, HK1, HS1BP3, HSP90AA1, HSP90AB1, HSPA1B, HSPA4, HSPA5, HUWE1, ILF3, IMMT, ITSN1, KANK2, KGD4, KIF1B, KLC2, LIG3, LPIN1, MAP2K2, MAPK1, MAPK12, MAPK14, MAPK3, MAPT, MARK2, MAVS, MDH2, ME1, MFF, MPST, MTFR1L, MTHFD1, MTOR, MTUS1, MTX2, MUL1, MYOM2, NDUFA7, NDUFB11, NDUFV1, NDUFV3, NME1, NOS1, NR3C1, NRDC, NSUN2, NUDT9, OXR1, PACS2, PALLD, PANK2, PCF11, PDHA1, PDHA2, PDHX, PDZD8, PFDN4, PGRMC1, PHB1, PHB2, PI4K2A, PI4KB, PKM, PLEC, PLIN5, PLN, PPA2, PPP3CC, PRICKLE3, PRKACA, PRKCE, PSMB4, RAB11FIP5, RALBP1, RANBP2, RMDN3, RPS6KB1, SAMM50, SIRT2, SLC25A31, SLC25A4, SLC25A46, SLC25A5, SLC8A3, SLIRP, SMC3, SOD1, SQSTM1, SRC, STOM, SUCLA2, SYNE2, TH, TIMMDC1, TOMM20, TOMM70, TPPP, UBA1, ULK1, UQCRC1, UQCRFS1, URI1, VDAC1, VDAC2, VPS13C, WDR26, YRDC
Column: 40279_2024_2007_MOESM1_ESM.xlsx-Mito_Nuclear_Exercise_Regulated-Total_Mitochondrial_Exercise_Regulated_Phosphoproteins_Across_Species

Genes (721): AAAS, AARSD1, ABCF1, ABI1, ABL1, ACACB, ACAD9, ACIN1, ACTG1, ACTL6A, ACTN1, ADD1, ADRB2, AFF4, AGAP1, AGAP2, AGFG1, AGL, AHCTF1, AHNAK, AIFM1, AKAP13, AKAP17A, AKAP6, AKT1, AKT1S1, AKT2, ALDOA, ALKBH5, ALPK3, ALS2, AMFR, ANK1, ANKRD17, ANKRD2, ANXA2, ANXA7, APC, API5, APPL1, ARHGDIA, ARID1A, ARID5B, ARL6IP4, ARRB1, ARVCF, ASB10, ASB3, ATF7IP, ATP2B1, ATRX, ATXN1, BABAM1, BAG3, BAG4, BAG6, BCAS3, BCL2L13, BCL6, BCLAF1, BIN1, BIRC6, BLTP1, BMP2K, BNIP3L, BRD4, BRF1, BUD13, CAMK2A, CAMK2D, CAPN3, CASC3, CASP12, CASZ1, CAV2, CBX1, CBX3, CC2D1A, CC2D1B, CCDC124, CCDC86, CCNK, CCNL2, CCNY, CCS, CD2BP2, CDK11B, CDK16, CDK7, CDK9, CDKN1B, CENPV, CFL1, CFL2, CHAMP1, CHCHD2, CHCHD3, CHD1L, CHD4, CHMP5, CIC, CIRBP, CKB, CLCC1, CLIP1, CLIP4, CLNS1A, CMTR1, CMYA5, CNBP, CNOT12, CNOT4, CPEB3, CPEB4, CPSF4, CPSF7, CREBBP, CRK, CRTC1, CRTC3, CRYAB, CS, CSDC2, CSNK1D, CSNK1E, CSRP3, CTNNB1, CTNND1, CUL4A, CYC1, DAPK2, DCAF6, DCAF8, DCP1A, DCTN4, DDX17, DDX20, DDX21, DDX3X, DENND4A, DES, DFFA, DGKD, DGKZ, DIDO1, DIP2B, DKC1, DLG1, DMD, DNAJB2, DNAJB6, DNAJC2, DNPH1, DPF2, DST, DUSP26, DUSP3, DYRK1A, EDC4, EEF1D, EEF2, EHD2, EIF3G, EIF4EBP1, EIF4ENIF1, EIF4G1, EML3, ENO1, EPB41, EPN1, EPS15L1, ERCC5, ERG, EYA4, FABP3, FAF1, FAM53C, FAN1, FGF13, FHL1, FHL3, FHOD1, FILIP1L, FKBP3, FKBP5, FLII, FLNA, FLNB, FOXJ3, FOXK1, FOXO1, FOXO3, FOXO4, FRA10AC1, FSD2, FTH1, FUNDC2, FXR1, FXR2, FYN, G3BP1, GAPDH, GATAD2A, GATAD2B, GCFC2, GEMIN5, GHR, GNL1, GOT1, GPATCH8, GPKOW, GPS1, GSK3A, GSK3B, GSTP1, GTF2F1, HDAC11, HDAC2, HDAC9, HDGF, HDLBP, HECTD1, HEXIM2, HIPK3, HIRIP3, HIVEP2, HMGN1, HMGN3, HNRNPA1, HNRNPA1L2, HNRNPA2B1, HNRNPA3, HNRNPC, HNRNPD, HNRNPK, HNRNPL, HNRNPU, HNRNPUL2, HP1BP3, HSP90AA1, HSP90AB1, HSPA1B, HSPA1L, HSPA4, HSPA5, HSPA8, HSPB1, HSPB6, HSPB7, HSPB8, HSPH1, HTATSF1, HTT, HUWE1, HYPK, IGFN1, ILF3, IMPDH2, INPPL1, IRF2BP1, IRF2BP2, IRF2BPL, IRS1, ITSN1, IWS1, JMY, JPH2, KAT7, KDM1B, KHDRBS1, KLHL22, KLHL41, KPNA3, KPNA4, LARP1B, LARP7, LBR, LDHA, LEMD2, LEO1, LIG3, LIMD1, LIMK1, LMCD1, LMNA, LMO7, LPIN1, LRRFIP1, LUZP1, MAF1, MAGED2, MAP1S, MAP2K2, MAP2K4, MAP2K6, MAP3K20, MAP3K7, MAPK1, MAPK12, MAPK14, MAPK3, MAPKAP1, MAPKAPK2, MAPT, MAST1, MATR3, MBP, MCC, MCM2, MCRS1, MDFIC, MDH2, MECP2, MEF2A, MEF2C, MEF2D, MEPCE, METTL3, MICAL3, MKNK2, MKRN2, MLF1, MLF2, MLIP, MLXIP, MLXIPL, MORC2, MSH6, MSL3, MTA1, MTA2, MTDH, MTOR, MTUS1, MUSTN1, MVB12A, MYCBP2, MYH10, MYH9, MYLK2, MYO18A, MYO18B, MYOZ1, MYPN, N4BP1, NACA, NAP1L4, NBEA, NCBP2, NCK1, NCOA2, NCOR1, NCOR2, NDRG1, NDRG2, NEDD4, NEDD8, NEFH, NEK3, NEK7, NELFE, NEMF, NFATC1, NFATC2IP, NFIA, NFIB, NFIC, NFIX, NFX1, NHERF2, NIPBL, NKTR, NME1, NME2, NMNAT1, NOAZFP, NOC2L, NONO, NOP58, NOS1, NOSTRIN, NPAS2, NPEPPS, NPM1, NR3C1, NSFL1C, NSUN2, NUCB1, NUCKS1, NUCLEOLIN, NUFIP2, NUMA1, NUP155, NUP98, OBSCN, OGFR, OPTN, OSBP, OSBPL6, OTUD4, OTUD7B, OXR1, PABIR1, PADI2, PAK2, PALLD, PANK2, PANK4, PARN, PARVA, PBXIP1, PCBP1, PCBP2, PCNP, PCYT1A, PDCD4, PDE4A, PDE4B, PDE4C, PDE4D, PDHA1, PDHA2, PDLIM4, PDPK1, PDS5A, PDS5B, PEBP1, PERM1, PFDN4, PFKM, PFN1, PGAM2, PHB2, PHC3, PHF2, PHF6, PIAS1, PIP5K1A, PKM, PKN2, PKP2, PKP4, PLCB3, PLEKHA1, PML, PNN, PNPLA7, POGZ, POLM, POLR2A, PPHLN1, PPIG, PPM1A, PPP1R16B, PPP1R7, PPP2R5A, PPP2R5C, PPP2R5D, PPP6R3, PRDX1, PREP, PRKAA1, PRKAA2, PRKAB2, PRKACA, PRKACB, PRKAG2, PRKAG3, PRKCA, PRKCD, PRKCE, PRKCQ, PRKRA, PRP4K, PRPF3, PRRC2A, PRX, PSMA3, PSMB4, PSMB5, PSMB6, PSMD1, PSMD10, PSMD11, PSMD2, PTBP1, PTGES3, PTH1R, PTPN11, PTPN12, PTPN14, PURB, R3HDM2, RABL6, RALBP1, RALY, RANBP10, RANBP3, RANBP9, RB1CC1, RBBP6, RBM12, RBM14, RBM15, RBM20, RBM25, RBM39, RBM6, RBM8A, RBMX, RBMXL1, RCAN3, RCC1, RCHY1, RERE, RGCC, RGS3, RMDN3, RNF11, RNF34, RNMT, RNPS1, ROCK2, RPL13, RPL23A, RPLP0, RPS3, RPS6, RPS6KA3, RPS6KA4, RPS6KB1, RPS6KB2, RRAGC, RRAGD, RRN3, S100A1, SAFB, SART1, SCAF1, SENP7, SERBP1, SERF2, SESN1, SETD2, SF1, SF3A1, SF3B1, SFN, SGTA, SH2B1, SH3RF2, SIK2, SIPA1, SIRT2, SKIC2, SLC25A31, SLC25A4, SLC7A6OS, SLIRP, SLTM, SLU7, SMARCA2, SMARCC1, SMPX, SMTNL1, SMYD1, SNRK, SNRNP70, SNW1, SOD1, SORBS1, SORBS3, SOX6, SPEG, SPEN, SPTBN1, SQSTM1, SRPK3, SRRM1, SRRM2, SRRT, SRSF11, SRSF2, SSB, SSH3, STAT5B, STAU2, STIP1, STK24, STK3, STRN3, STUB1, STYX, SUFU, SUMO1, SUN2, SVIL, SYMPK, SYNE1, SYNE2, SYNPO, SYNPO2, SYNPO2L, TACC2, TAF7, TALDO1, TBC1D1, TBX15, TCEA3, TCF12, TDRP, TEAD1, TECR, TERF2IP, TESK1, TESK2, TEX2, TEX264, TFEB, TH, THOC1, THOC2, THOC5, THRAP3, TJP1, TJP2, TLE3, TLE4, TMEM38A, TMPO, TMSB4X, TNIK, TNNI2, TOE1, TOP2B, TOR1AIP1, TP53BP1, TPI1, TPPP, TPR, TRA2A, TRA2B, TRAPPC12, TRIM28, TRIM55, TRIM7, TRIOBP, TSC2, TSC22D3, TSC22D4, TTF2, TTN, TXN, TXNL1, TXNRD3, U2AF2, UBA1, UBAP2L, UBC, UBE2J1, UBE2O, UBE4B, UBR4, UBR5, UBXN1, UBXN6, UFL1, UGP2, URI1, USP11, USP15, USP16, USP24, USP39, USP47, USP8, USP9X, VAPA, VCPIP1, VDAC1, VDAC2, VIM, VPS4A, VPS4B, WASL, WDR26, WDR37, WDR62, WRNIP1, WTAP, WWP1, WWP2, XRCC1, XRN2, YAP1, YBX1, YBX3, YTHDC1, YTHDC2, YWHAE, YWHAZ, YY1, ZBTB20, ZBTB7A, ZC3H12B, ZC3H12C, ZC3H13, ZC3H14, ZC3H18, ZC3HAV1, ZC3HC1, ZCCHC8, ZFP36, ZFP36L1, ZNF316, ZNF326, ZNF462, ZNF638, ZNF768, ZNF830, ZYX
Column: 40279_2024_2007_MOESM1_ESM.xlsx-Mito_Nuclear_Exercise_Regulated-Total_Nuclear_Exercise_Regulated_Phosphoproteins_Across_Species

Paper: PMC11127882 (part 2 of 2)
